Source: Rummagene, which extracts columns of genes from supplementary tables. Genes are given as human symbols even where the study used another organism, and not in the table's order.

Genes (5): ATP5PF F2 F3 F5 F7
Column: Table_1.DOCX-2-Home-school_Conferencing
Caption: Results from CFA are presented in **Supplementary Tables 1–4**  Click here for additional data file

Genes (5): F10 F11 F12 F8 F9
Column: Table_1.DOCX-2-School-based_Involvement
Caption: Results from CFA are presented in **Supplementary Tables 1–4**  Click here for additional data file

Paper: PMC9376233
